Paper: PMC8230717
Gene lists read by software from the paper's tables and supplementary files (Rummagene). Names were converted to human gene symbols, whatever the organism studied; row order is not kept.

Column: ijms-22-06274.nxml--Gene
Caption: **Table 2**  Genes with major significance after the sequence kernel association test resultsPIWIL1MIR9-2LOC101929147LHCGRLOC101928304TPRBCRDERL2CLRN1-AS1LOC285501ACVRL1PLCXD3MIR15AAKR1D1CDHR4LSM8CCDC60CDCA2GNA12LOC646762COA4MCHR1CACNG8BBS12
Genes (17): ACVRL1, AKR1D1, BBS12, BCR, CACNG8, CCDC60, CDCA2, CDHR4, COA4, DERL2, GNA12, LHCGR, LSM8, MCHR1, PIWIL1, PLCXD3, TPR
